Paper: PMC7599066
Source: Rummagene, which extracts columns of genes from supplementary tables. Genes are given as human symbols even where the study used another organism, and not in the table's order.

Column: elife-57858-supp2.xlsx-Raw_counts_related_to_Fig_3-1-gene; elife-57858-supp2.xlsx-Raw_counts_related_to_Fig_3-2-gene; elife-57858-supp2.xlsx-Raw_counts_related_to_Fig_5-gene
Caption: CRISPR screen, USF1 was also among the top 50 positive regulator genes identified (49th) (**Supplementary file 2**)  Raw count information related to CRISPR screen
Genes (1616): ZNF311, ETS1, FOXE3, CEBPE, ZNF25, HMX2, PHOX2B, ZNF124, RUNX3, NR1I2, ZBTB21, ZNF518B, SP140L, ZNF485, LIN28A, RFX7, NCOA3, RAX2, CIC, HINFP, ZNF787, ZNF764, KLF16, TCF21, ZNF530, ZNF99, ZFY, ZNF546, ZNF281, PKNOX2, ADNP, SP3, BHLHA15, ZNF48, CEBPG, ZNF696, KLF1, ZNF329, ZNF316, ZNF664, TCF24, TIGD2, SATB1, ZBTB42, DLX1, JUN, THAP1, ZNF853, ZNF490, FOXD3, DEAF1, CAMTA2, ZBTB8B, ZNF564, ZNF264, ZEB1, CARF, OVOL3, ZNF512B, TAL1, ZNF221, ZBTB40, ZNF436, ARID3C, GATA3, ZNF773, MAFF, CREB3, VAX1, ZNF397, NHLH2, ARHGAP35, THAP7, POU5F1, ZNF865, RHOXF2B, RUNX1, ZNF8, CXXC1, MBD6, NEUROG3, ZSCAN5C, E2F7, ZSCAN26, TRERF1, BHLHE23, IRX4, ZNF438, NEUROD1, BATF, TEAD1, PRDM16, ZNF14, ZNF280A, RORC, ZNF705D, FOXP2, ZNF782, PRDM12, ZNF557, ZNF573, OTX1, TP53, ZNF428, FOXD4L4, FBXL19, NFATC2, ALX3, HOXD12, HOXD13, BARX1, MBD1, ZBTB37, SNAPC4, PATZ1, L3MBTL3, MLXIP, STAT6, ZNF596, ZNF716, HOXB8, MBD4, ZFP64, ZIC4, VENTX, MYRFL, TFDP1, E2F3, CTCF, HOXD3, GLYR1, REPIN1, ZNF732, SP5, PREB, MSANTD3, BAZ2B, TFDP3, NKX1-2, ZNF470, ZNF729, ZNF429, RFX1, ZBTB39, ZNF500, ZNF644, FOXA1, PAX5, LHX6, E2F2, TFAP2E, ZKSCAN3, NR4A1, ZNF287, ZNF510, LHX4, HIVEP1, SIM1, ZNF800, BMAL1, SOX13, FOSL2, ZNF138, THRB, DRGX, GMEB1, ONECUT3, SKIL, NR1D2, VDR, ZNF334, PA2G4, RARB, ZNF318, ATF6, ZNF627, NR6A1, EEA1, TIGD1, ZNF394, SGSM2, ZNF100, TBX6, ZFP30, ZNF503, ZNF215, RREB1, ZNF776, PRDM14, IRX1, TGIF2LX, ZBTB7A, FOXA3, ZNF676, ZNF219, SETDB2, CEBPA, ZNF770, ZFP62, IKZF4, SP6, GATAD2A, CXXC4, POGK, ZNF296, MYNN, KLF2, OTX2, ZBTB46, HOXA3, HLX, ZBTB10, ZNF302, KDM5B, SOX14, ZNF592, PHOX2A, PAX2, ASCL5, THAP5, SP110, KLF17, ZNF727, GSC2, ZNF561, SPEN, DMRTB1, ZNF652, ZNF493, ZNF487, ZNF79, FOXL2, ZNF112, ZSCAN12, FOXD4, ZNF606, BBX, POU6F2, ZNF175, L3MBTL4, HOXB1, TPRX1, SREBF2, RBSN, NKX3-2, FLYWCH1, PPARG, ZFP2, ZNF836, HSFX1, TCF23, YBX3, ZNF473, TCF20, HSF5, NFYB, DUX4, SOHLH1, POU2F2, NFIX, PLAGL1, FOXO4, AEBP2, HES3, LHX3, ERF, TIGD3, E2F5, HES6, ZNF774, ZNF174, KLF14, SIM2, ZNF81, ZNF688, ZNF529, ZNF395, MEOX2, ZNF157, PRDM13, THAP6, ZNF182, CDX2, SNAI1, ELF3, ZNF446, KLF3, ZNF844, IRF4, THYN1, TOPORS, AEBP1, ZNF345, ELF1, NR1H3, ZSCAN30, ZNF618, ZHX1, ZNF780A, ZNF320, ETV2, LBX2, SKI, ZIK1, ZNF570, SMAD9, MYB, NRF1, SOX21, ZNF236, ARGFX, HOXB4, MXD4, ZNF524, RORA, ZNF71, ONECUT1, SOX30, GTF2IRD1, ZNF214, PTF1A, ZNF415, ZBTB49, FOXD4L6, ZNF248, ZBTB12, ZZZ3, FOXL1, ZNF683, SPIB, LEUTX, ZNF692, ZNF705G, TET1, PCGF6, ZBED5, KDM2A, FOXN4, ZNF846, ZNF90, THAP9, REL, ZSCAN31, KLF6, ZNF212, EOMES, MECOM, ZNF548, CCDC169-SOHLH2, FOXD2, DMRT1, ZNF772, ZNF662, TIGD5, ZNF641, GRHL3, ZNF679, ZNF567, ZNF410, HMGA1, ZNF717, ZNF445, ZNF737, POU3F4, ZNF599, KLF7, ZNF486, BHLHE41, GATA6, TRAFD1, BCL11A, KLF4, MAFA, SOX9, POU6F1, FOXC2, POU3F2, ZNF286A, BACH1, POU4F1, SOX18, TFDP2, ZNF556, ZNF217, ZNF454, ZNF705B, ESRRA, ELF4, SREBF1, ASCL3, ZNF283, ZNF426, ZNF85, KLF9, TBX10, ZBED6, ZNF653, RXRG, ZNF135, GBX1, GATAD2B, ZNF615, ZNF569, ZNF799, ZNF430, ZSCAN16, HOXA10, EVX1, ZNF711, ZBTB48, ZNF682, TEAD3, TBX5, HDX, JRKL, ZFP90, PEG3, HES7, ZNF572, ZNF362, ZNF594, ZNF479, E2F1, ISL1, ZNF66, ZNF322, HSF2, ZBTB17, ZNF366, ELF2, TCF3, ZNF551, ZNF609, NFYA, ERG, ZNF114, EBF4, AHCTF1, CREB3L2, ZNF69, ZBTB44, ZNF169, ZNF550, ZNF275, ZFP57, POU2F3, BRF2, SOX7, TBP, HIF1A, ZBED2, YBX1, DACH1, LIN28B, ZNF276, DLX6, ATF7, ZNF845, ZNF750, ZNF681, ZSCAN4, RXRB, ZIC5, HOXD8, TFAP2A, POU3F1, MYT1, ZNF57, FEZF2, GATA4, FOXF2, PURG, HOXB2, ZBTB3, FEZF1, ZNF875, ZNF45, PHF20, HSF1, SALL3, ZNF254, DNTTIP1, ZNF76, ZNF660, ZNF146, ZNF568, FIZ1, ZBTB1, ZNF251, ZNF648, TLX1, ZNF843, SIX1, NCOA2, CHCHD3, ZNF675, TWIST2, ZNF687, THAP11, ZFTA, KDM2B, DMTF1, ZNF267, ST18, ZNF418, SIX2, ZSCAN22, GABPA, ARID2, MSC, RFX6, ZNF630, DMRTA1, STAT4, RFX2, NR2E3, KCMF1, ZNF132, SHOX2, ZNF253, NKX2-4, NFXL1, ZNF765, TIGD7, PROX2, IRX3, ATF1, TCF7, SMAD3, ZNF354C, ZNF205, PKNOX1, ZNF736, DRAP1, FOXO3, ZNF595, TET3, ARID5B, ETV3, UNCX, ZNF891, ARX, KLF8, GSC, ZNF804A, DPF3, IRF6, ZNF808, ZNF610, HOXA5, TBX19, ZSCAN32, SIX6, ZNF331, NPAS2, PRDM6, ZNF225, MEF2D, ZBTB26, TWIST1, CENPT, MITF, ZNF319, GFI1, SOX3, ZNF746, CCDC17, DLX5, DLX3, ZNF33B, ZNF80, ZNF678, SON, PAX6, NANOG, TBX4, FOXC1, NFKB2, ZNF519, ZNF571, HSFY1, RBPJL, CEBPD, DBX2, SALL2, ZBTB47, ZNF658, IRX5, PAX4, ZNF540, ZNF177, HOXA2, TRPS1, ZNF837, PRRX2, ZNF234, HESX1, ZNF442, HMGN3, SMYD3, PRDM1, AR, LHX9, ZNF579, ZNF93, DPF1, FOXF1, ZNF385C, THAP4, TCF15, HNF1B, ZSCAN18, MTERF3, MXD3, GLI4, ZNF347, FOXN1, ZXDB, ARNT2, POU4F3, ZNF562, PGR, ZNF230, HOXB3, ZNF317, MYRF, ZNF554, TTF1, LHX2, REST, ZNF565, ZBTB7C, FOXR2, FOXD4L3, KLF13, ZNF354B, PRMT3, ZNF614, RBAK, ARNT, E2F6, IRF1, ATF2, ZNF771, MEIS2, ZNF181, GLI1, ZNF208, MKX, MYBL1, AHR, LCOR, ZNF280B, ESRRG, HOXA13, ZNF107, IKZF3, ZNF266, SP2, MBD3, ZNF512, ZNF507, ZNF408, PLAG1, ZNF133, ZNF341, ZNF620, GSX2, NFE2L1, STAT5A, PPARD, ZNF552, KMT2A, NKX3-1, ZFAT, DNMT1, ZKSCAN7, NACC2, TBPL2, GPBP1, PRDM4, ETV1, ZNF674, ZNF142, ZNF213, POU2AF1, LBX1, ZNF654, SRF, CDX4, THAP8, PAX7, GPBP1L1, ZNF600, NR5A1, NKX6-3, DDIT3, HOXA6, STAT2, ZNF613, KAT7, ZNF517, ZNF91, ZNF549, FOXI2, TBX3, TSC22D1, ASH1L, HES2, ZNF624, DMRT3, CREB1, EMX1, ZNF483, ZNF646, MEIS3, SP140, ZNF441, ZNF791, RORB, POU1F1, NR2F1, BATF3, HOXC12, BSX, ZBED4, SOX11, SP7, HEY2, ZNF823, SAFB2, THRA, ZNF580, ZNF582, ATOH1, HOXC8, NFE2, BARX2, ZNF616, ZNF134, SIX5, ZNF460, ZNF385B, SIX3, EHF, PCGF2, MECP2, BMAL2, YY1, DUXA, SCRT2, NKX2-6, E4F1, PIN1, TSHZ3, IKZF1, ZNF469, ZFP28, TFEB, ZNF585A, ZEB2, ZNF443, CEBPB, ZNF274, TBX15, ZNF721, RUNX2, ZGPAT, TERF2, MAF, ZNF558, ZNF695, CDC5L, NAIF1, SOX2, MEOX1, ALX1, IRX6, ZNF703, IKZF5, ZFP37, STAT1, TFEC, ZNF704, ZSCAN2, WT1, NR4A3, MYPOP, GTF2B, NKX2-2, BNC1, ZNF577, MYSM1, ZBTB6, SRY, CUX1, HIC2, ZFPM1, ZFHX4, ZNF749, MYBL2, TFE3, NME2, FOXK1, SAFB, HAND1, SPIC, ZNF304, ZNF860, GBX2, ZNF235, NR0B1, IKZF2, SOX5, ZNF19, ZNF536, BAZ2A, ZNF511, PITX2, MYT1L, ZBTB32, RHOXF2, ZNF566, ATF6B, ZNF37A, ANKZF1, NEUROD2, ZNF701, CEBPZ, ZBTB34, MTERF2, TCF7L1, NFATC4, ZSCAN9, HIC1, EBF1, VSX1, XPA, GMEB2, ZNF417, ZNF747, ISX, ELK3, MESP1, PAX9, IRF9, FOXE1, XBP1, AKAP8L, ZNF180, CREBZF, ZSCAN1, FOXD4L1, ZNF784, MAZ, FOS, FOXJ2, MYCL, OLIG3, TBX21, TCF7L2, MXD1, ZIM3, SRCAP, ZSCAN25, ZNF83, TERF1, PROX1, ZSCAN21, ZNF789, EBF3, FIGLA, ZNF239, RFX3, ZNF628, ZNF790, TFAP2D, MSANTD4, SOX8, BHLHE40, GRHL1, CREB3L3, MTF2, ZNF583, BCL6B, STAT3, PITX1, GATA2, TGIF1, ZNF740, ZBTB38, ZNF827, NR1H4, MXI1, FOXP4, SEBOX, CASZ1, ZNF626, MSX2, ZXDC, PRDM10, DACH2, DMBX1, FOXO6, FOXP1, DR1, ZFP92, HOXB5, ASCL4, SMAD4, BCL6, FOXI1, MAFB, MLX, ZC3H8, ZNF419, ZNF605, FLI1, ZNF625, ZNF155, RXRA, NR1D1, ZNF202, ZNF585B, ZNF710, ZNF350, ZHX3, MESP2, ETV4, RFX8, ASCL2, ZKSCAN8, MEF2A, HES5, ZNF816, ZFP41, ZNF121, SNAPC5, INSM2, LTF, YBX2, ZFP69, MEIS1, NPAS1, ZNF260, ZNF611, BATF2, ZNF813, ZBED3, GTF2I, ZNF619, ZNF586, ZNF18, KLF10, TBX18, NKX2-1, ZNF44, LIN54, ZNF697, KLF15, SNAI2, NCOA1, ZNF383, ZNF160, HIVEP2, RARA, FOXD1, SPZ1, FOXD4L5, DLX4, NKX2-3, ZNF7, ZNF43, NANOGP8, ZNF20, DBX1, BHLHA9, ZSCAN20, ZNF431, ZNF581, MLXIPL, DMRTC2, NHLH1, NFAT5, ZBTB9, KMT2B, ELK4, AKNA, TAL2, ONECUT2, ZGLP1, ZNF768, NKX6-2, TGIF2, ZNF805, ZNF223, ZNF668, OSR1, ASCL1, ZNF783, SLC2A4RG, ZBTB24, BACH2, TFAP4, ZNF423, FOXJ3, ZNF92, JUND, SCX, ZNF621, LMX1A, ZNF608, ZNF707, NR3C1, ZNF232, PRDM9, ZNF804B, ZNF354A, SETDB1, LCORL, ZMAT4, NFIA, FERD3L, ZNF830, BCL11B, OLIG2, ZNF766, SPI1, NR4A2, PBX3, HES4, ZNF2, SKOR1, ZNF502, ZNF468, ZNF467, ZNF691, ISL2, TSHZ2, ZNF665, MAX, ZNF526, ZNF684, ZNF23, NR2F2, NPAS3, UBP1, ZNF24, ZNF414, NFIL3, GFI1B, POU5F2, ZSCAN23, MGA, GCM1, TLX3, ATOH8, NR1I3, ZNF358, ZKSCAN4, PBX2, MZF1, MYOD1, HOXA4, SP100, NRL, ZNF211, RLF, FOXN3, RHOXF1, INSM1, FOXI3, ZNF195, ZNF16, GLIS3, ZNF623, CRX, NFATC1, CAMTA1, ATMIN, ZNF629, NKX2-8, ARID3B, ZNF598, VAX2, CBLL2, NFYC, ZMAT1, ZNF346, ZBTB7B, ZNF382, TBX2, ZNF541, ZNF449, HMX1, HEY1, HHEX, ZNF420, ZBTB45, CENPA, ZNF385D, HMGA2, ZXDA, ZNF367, HOXA11, ZNF480, TBPL1, RBCK1, ZSCAN5A, ZNF32, RAG1, NFIC, ZNF714, ZNF547, HNF4A, NR3C2, GCM2, ZNF461, ZNF154, ZNF407, ZNF277, E2F8, ZNF398, CPXCR1, CBX2, ZKSCAN2, NR2C1, ZBTB22, NR2E1, ELK1, ZNF268, ZFHX2, TIGD4, TLX2, ZNF491, EGR3, GLI3, ZNF709, REXO4, ZNF17, SOX1, GLIS2, ZNF559, MTF1, SNAPC2, HOXC11, THAP10, ZIM2, MAFK, ZNF728, ZNF879, FOXJ1, NKX2-5, SMAD1, NFKB1, FOXN2, PPARA, HSFY2, LMX1B, ZIC3, OVOL2, HOXC6, ZNF852, MBD2, CPEB1, SIX4, ZNF70, ZNF3, RAX, MSX1, ZNF667, DBP, NKX1-1, HEYL, CREB3L1, ESR1, ZBTB18, MYOG, ZNF841, ZNF724, CREM, MYCN, HOXA7, ZBED1, HMBOX1, ZNF516, ZSCAN29, PHF1, ZNF821, NFX1, TFCP2, IRF5, ZHX2, ZNF584, KCNIP3, ZFX, SOX10, EPAS1, ZNF555, ADNP2, ZNF544, CXXC5, FOSB, HOXC5, ZBTB43, HAND2, CDX1, POU3F3, ZNF655, SOX12, ZNF148, CSRNP3, MAFG, ZBTB35, NR2C2, SALL1, HOXD4, FOXM1, CUX2, PROP1, PRDM8, ZNF543, HOXB6, ZNF735, MTERF1, ZNF365, ZNF680, HMG20B, ZNF233, RELA, ZNF814, NR1H2, ESX1, ZNF384, HOMEZ, NEUROD4, NKRF, ZNF28, ZNF189, RBPJ, THAP2, ZNF777, ZUP1, ZNF718, SHOX, ZNF471, CLOCK, PRDM15, FAM170A, PRDM2, KLF5, IRF7, DZIP1, LHX8, ZBTB4, ZBTB5, CGGBP1, CREB5, RELB, HNF4G, CC2D1A, DLX2, SKOR2, SP8, ZIC1, IRF2, IRF8, ZNF462, CREBL2, ZNF880, ZNF227, ZNF84, ZNF528, ZNF222, SCML4, MNT, ZNF324B, HOXC4, ZNF335, ZNF224, GTF2IRD2B, ZNF639, ZFPM2, ZNF432, ZNF263, FOXR1, ZNF324, ZNF492, ZFP14, EGR4, TMF1, HOXD9, POU5F1B, KLF11, ZNF496, ALX4, ZNF33A, PRRX1, ZNF326, JAZF1, OSR2, ZNF282, SOX17, TEF, ZNF488, ZNF343, GATA5, ELF5, GTF3A, ZSCAN5B, POU2F1, SPDEF, CENPB, ZBTB33, ZNF200, ZNF514, POU4F2, LYL1, PURB, JUNB, ZNF506, IRX2, FOXH1, TCF12, ZNF574, ZNF560, ZNF778, SOX4, MYC, RARG, ZNF878, PAX8, PITX3, DMRTA2, ZNF197, ZNF563, YY2, NPAS4, OTP, ZNF136, NR2F6, AIRE, ZNF527, ZNF669, HLF, PBX1, HOXA9, HNF1A, TSHZ1, ANHX, ZBTB25, ZNF525, RFX5, ZNF75D, MSGN1, ZNF391, ETV6, ZNF497, HBP1, TCF4, ZNF273, NFE2L3, ZNF726, ETV5, ZNF440, SMAD5, NFATC3, CSRNP1, TP63, ZNF607, ZFP69B, ZNF425, SETBP1, HOXC10, FOXG1, OLIG1, GSX1, PURA, THAP3, BARHL2, BHLHE22, TP73, ZBTB8A, GLMP, ZNF883, MSANTD1, HIVEP3, ZNF672, ZNF521, ESRRB, ZBED11, ATF3, ZNF708, ZNF250, GATA1, FOXQ1, SATB2, ZNF597, ZNF337, ZNF433, MIXL1, ZNF576, GRHL2, TFAP2B, ZNF451, ZNF165, FOXP3, ZNF578, HMG20A, ZFP91, EGR1, ZNF534, NOTO, SNAI3, CHAMP1, PBX4, ZBTB20, JDP2, RFX4, ZNF792, ZKSCAN1, AHDC1, ZNF677, OVOL1, TBX1, ZNF12, DMRT2, ZNF474, ESR2, ATF4, BPTF, TBX22, ZNF705A, GLIS1, HOXB13, ZNF575, ETV3L, EN1, ZNF501, ZNF396, LHX5, ZNF670, ARID5A, MEF2C, ZNF30, NFIB, FOXO1, HES1, ZNF285, EVX2, ZFP3, ZNF10, HOXC13, EN2, WIZ, HOXC9, DOT1L, HOXD1, EMX2, ZFP42, PHF21A, GLI2, CTCFL, ZNF101, PLAGL2, TCFL5, ZNF829, ZNF780B, MNX1, ZBTB2, ZNF292, EBF2, ZNF22, ZNF35, ZSCAN10, ZNF589, FOXB2, ATF5, ZFHX3, LHX1, ZNF75A, ZNF98, VSX2, ZBTB11, ZNF763, ZNF518A, ZNF831, HELT, ZNF793, ZNF257, SP1, ZNF439, ZNF34, PAX1, ZNF143, AHRR, ZNF587B, ZNF835, ZNF671, ZNF730, TET2, NFE2L2, ZNF77, ZNF888, MYF6, NEUROD6, GZF1, AKAP8, ZNF207, ZFP1, NEUROG1, SCMH1, IRF3, BARHL1, HMX3, ZNF229, ZNF256, MYF5, SP4, SCAND3, ZNF649, SOHLH2, HOXB9, ZNF300, NOBOX, PLSCR1, TGIF2LY, FOXK2, L3MBTL1, TFCP2L1, BNC2, ZNF416, ZBTB16, FOSL1, PDX1, USF2, FOXB1, ZNF785, ZNF284, TIGD6, USF1, ZNF699, ZNF333, ZBTB41, NR5A2, ZNF444, GTF2IRD2, FOXA2, KLF12, EGR2, ZNF280C, ATOH7, ETS2, ZNF280D, ZNF786, ZNF226, FOXS1, NEUROG2, HOXA1, HIF3A, TBXT, HOXD10, ZNF713, ZIC2, ZNF775, CREB3L4, ZNF689, LEF1, TEAD4, ZNF513, NKX6-1, NANOGNB, DPRX, MBNL2, ZNF117, E2F4, ZNF184, ZNF587, ZNF850, SOX15, SOX6, ZNF140, ZNF404, CSRNP2, SCRT1, ZNF26, VEZF1, ZNF706, HSF4, STAT5B, KIN, SP9, ZNF385A, HOXB7, TFAP2C, TBR1, ZNF532, ETV7, ZKSCAN5, JRK, ZNF761, FEV, PRR12, ZFP82, ZNF141, PRDM5, TEAD2, MTERF4, ZNF484, PAX3, SALL4, HOXD11, ARID3A, ZNF74, TBX20, ZBTB14
